Paper: PMC5770370
Source: Rummagene, which extracts columns of genes from supplementary tables. Genes are given as human symbols even where the study used another organism, and not in the table's order.

Column: fphar-08-00981.nxml--Primers
Caption: Table **2**  Primers used in quantitative-polymerase chain reaction (Q-PCR)IL-1βIL-6TNF-αE-cadherinOccludinMUC-2CD36LPLaP2GAPDH
Genes (6): FABP4 MUC2 LPL IL6 GAPDH CD36
